Paper: PMC10336114
Gene lists read by software from the paper's tables and supplementary files (Rummagene). Names were converted to human gene symbols, whatever the organism studied; row order is not kept.

Column: 41540_2023_291_MOESM3_ESM.xlsx-string_interactions_SNCA-node1; 41540_2023_291_MOESM3_ESM.xlsx-string_interactions_SNCA-node2
Caption: Interacting Genes (STRING)73 using confidence of 0.45 for the minimum required interaction score (Table S**1**)  Supplementary Table 1
Genes (399): RAB5A, DLG4, VDAC2, NEFL, UBB, DGKQ, MBP, HSPA8, USP9X, PSMC4, PSMD4, CRYAB, NDUFA12, SRC, NDUFB7, HCK, DNAJC13, CD44, GRK5, SIAH1, PSMD9, HMGB1, VDAC1, SLC4A1, SCARB2, TLR4, INS, PSMC6, MAPK8, PSMB5, COXFA4L2, PSMD7, CDK5, APOA4, PREP, SLC18A1, STH, EIF4G1, DMTN, NGF, APP, NDUFS8, PRKCD, KLC2, TUBB3, PSMA3, NDUFS7, TRIM21, CCDC62, PSMA6, HSP90AB1, SERF1A, PAF1, RAB29, HSPA9, NDUFA10, DRD2, CSNK1A1, BECN1, PLD2, NEUROD6, PLCB1, ACMSD, TLR1, KLC3, HSP90AA1, PRDX3, GBA1, SLC18A2, SNCB, SLC1A2, TOMM40, PLK2, C9orf72, TLR2, KIF5A, KLK6, HSPD1, HSP90B1, CSNK2A1, SYN1, SIRT3, CYCS, GJB1, PTEN, NRTN, BAG5, YES1, NDUFB9, CALB1, SIRT2, TNF, EGFR, GRN, BACE1, DNAJC5, PSMD11, ABL1, TPPP2, ENSA, VPS13C, NDUFS1, FUS, COQ2, ACHE, PSMD1, INA, TPPP3, ALAS2, BDNF, CAT, NDUFB4, TMEM230, MT-ND6, NEDD4L, HDAC6, GSK3B, PLCB2, SEPTIN5, MFGE8, VAMP2, NRGN, YWHAQ, THY1, MAOB, NDUFV3, TH, DYRK1A, PSMD12, YWHAG, SNX1, NDUFA13, NUCLEOLIN, TTR, APOA1, RAB8A, MT-ND4L, CTSB, SEPTIN4, AHSP, AMBRA1, NDUFV1, YWHAH, TARDBP, TREM2, ITGAM, NEDD4, SOD1, HTRA2, H3-7, NDUFA6, STX1A, HSPB8, B2M, LCK, P4HB, NDUFB5, SLC6A2, SV2C, HSPB2, CHCHD2, ATXN2, ARFGAP1, PSMA5, TPPP, DNMT1, SPTBN1, PITX3, FMR1, ITGB2, DNAJC6, RNF19A, SAA1, GSN, TP53, SIRT7, ATG5, LYZ, GABARAPL1, MT-ND1, ATXN1, SYP, SKP1, APOE, FBXW7, UBC, KLC1, MT-ND3, NDUFA3, NDUFS4, MFN2, MEF2D, NDUFA7, RAB1A, PARK7, BAX, IAPP, CLU, UBA52, PSMB7, CANX, PICK1, UCHL1, SLC6A4, LAG3, NEFH, SYT1, RPS27A, NDUFC2, PSEN1, TFEB, CAV1, CST3, GFAP, MAP1LC3A, SNCA, APOC2, NDUFB2, NDUFA11, NDUFB8, BCL2L1, ZNF746, FBXO7, ARFGAP3, PSMB4, STX1B, AIMP2, SQSTM1, ITM2B, STK39, NDUFA5, CHM, MAP1B, PSMA8, ARPP19, PSMA1, SYK, OPTN, FGF20, MAPT, KIF5B, MGST1, PHF1, PRKN, GPR37, PSMA2, HSPB3, SYN3, SNAP25, DDC, RBFOX3, TOR1A, TMEM175, SYNJ1, VPS35, NR4A2, PLA2G6, PSMA4, HSPB1, SNCAIP, TUBA1B, KLC4, NDUFA9, COMT, ATG7, KCNJ11, RPH3A, MCCC1, AIF1, FKBP1A, GAK, S100B, LAMP2, RABAC1, FYN, BAD, RIT2, MT-ND4, PPARGC1A, ALB, SCGN, MAP2, PSMD2, NDUFS6, PSMB3, NDUFS2, YWHAE, PSMB6, ADRM1, DNAJB1, CALM3, PSMB1, NDUFC1, SAMM50, KIF5C, LRRK2, CSNK1D, VAPA, HSPA1A, ATP13A2, LRRK1, H1-2, P2RX7, NDUFB1, PSMA7, MAPK1, VCP, NDUFA2, CHMP2B, NDUFC2-KCTD14, LAMP1, NDUFB10, NDUFB6, GAPDH, CHRNA3, SIAH2, IL1B, AKT1, AQP4, FGA, HSPA1B, SLC11A2, PPIA, TOMM20, BCHE, ACTB, IL6, HSPA4, CALCA, PANK2, NDUFA8, MT-ND2, PSMB2, PPP2R5D, HTT, RD3, HMOX1, CREB1, SRI, CALM1, MT-ND5, RAB7A, PSMC2, MTOR, PLD1, RAB7B, PSMC5, PSMD14, SIRT5, NDUFS3, LYN, RAB39B, CASP3, PINK1, NTRK2, CTSD, SIRT1, VAPB, SLC6A3, PRNP, MAPK3, NDUFV2, CALM2, ROMO1, MAP1LC3B, NDUFAB1, NDUFB3, EP300, PSMD3, APLP1, RAB3A, PSEN2, NDUFS5, BLK, TYR, FGR, PSMC1, UBQLN2, GDNF, SYT11, STUB1, DNM1L, CAPN1, HSPA5, SYT12, UBE2L6, PSMC3, MAOA, ATXN3, VPS26A, COXFA4, VTI1B, NDUFA1, NLRP3, RHOG, STX5, GIGYF2, EPB42, PSMD8

Column: 41540_2023_291_MOESM4_ESM.xlsx-string_interactions_TPPP-node1; 41540_2023_291_MOESM4_ESM.xlsx-string_interactions_TPPP-node2
Caption: generated by STRING73 using confidence of 0.45 for the minimum required interaction score (Table S**2**)  Supplementary Table 2
Genes (51): SNCA, GAPDHS, MAP4, HSPA5, FOXQ1, TUBA4A, CLIC5, TUBB4A, DCTN6, ITPR1, HDAC6, DCTN2, FOXF2, EEF1A2, PRRX2, IL5RA, METRNL, GAPDH, ACTR3B, HAPLN2, CLIC4, ACTR10, SURF4, GSAP, ANKRD45, MBP, CKAP5, CLIC6, ZDHHC11, SNCB, CLPTM1L, CLIC2, TPPP, EEF1A1, APH1B, MAG, CDK5R2, F12, TUBB, SLC6A3, SLC9C2, CPLX2, SUMF1, HMGCL, PNMA8B, FOXC1, SNX17, ACTR3C, GFAP, MAP2, MAPT

Column: 41540_2023_291_MOESM5_ESM.xlsx-string_interactions_joined-node1; 41540_2023_291_MOESM5_ESM.xlsx-string_interactions_joined-node2
Caption: generated using protein search by name option of STRING using the corresponding UniProt IDs (P**3**)  Supplementary Table 3
Genes (439): ZDHHC11, YES1, CTSD, DNAJC13, CAV1, DDC, COQ2, MT-ND2, NDUFA12, MT-ND6, PREP, CAT, PRRX2, TLR2, DLG4, NDUFA3, APOE, NDUFA13, DNM1L, DNAJB1, STUB1, VCP, SRC, STX1A, CLU, NDUFA2, NDUFA1, MAP4, CST3, HSPA1B, CALM3, FOXF2, FGA, MFGE8, CALB1, RABAC1, PLD2, GFAP, HAPLN2, PSMD14, PSMD12, PSMD11, S100B, CLIC6, BACE1, NEDD4, NDUFC2-KCTD14, BAD, MAOB, PAF1, NDUFB2, PRNP, PSMA5, ATXN3, PSMD1, SYN3, RAB39B, CHRNA3, SV2C, RBFOX3, SCGN, GSN, EGFR, ACTR10, SYNJ1, COXFA4, ITPR1, USP9X, MAPK8, HSPA8, BLK, KLC4, SCARB2, PSMD7, TRIM21, CKAP5, BAG5, APLP1, GDNF, CDK5, ATP13A2, ATG7, EP300, LAMP2, PSEN2, NDUFAB1, PLD1, PRKN, PLCB1, VPS13C, HSPB8, TUBB, NDUFV1, TMEM230, NEDD4L, DCTN2, DNMT1, GPR37, DYRK1A, SLC18A2, PPARGC1A, CD44, SYT12, BCHE, MT-ND3, P2RX7, CLIC5, LYZ, P4HB, MFN2, NDUFS1, SLC6A3, PSMA1, PARK7, SPTBN1, MEF2D, ITGB2, NUCLEOLIN, SNX1, CASP3, TOR1A, AIMP2, HSPA5, NDUFB4, RHOG, HTT, HMGB1, NRTN, TFEB, ATXN2, NDUFB3, HDAC6, SNCB, PRKCD, SYP, ALB, BDNF, TNF, MT-ND5, CSNK1A1, TTR, AIF1, ANKRD45, SYK, SLC18A1, SEPTIN5, GJB1, ACHE, SIRT5, NEUROD6, ARFGAP1, SYT11, HSP90AB1, UCHL1, MAP1B, PSMB1, NDUFS2, GRN, METRNL, SIAH2, HSP90B1, LRRK2, H1-2, RD3, NDUFA8, KIF5C, PSMC5, KLC3, VTI1B, TARDBP, PPP2R5D, SURF4, TOMM40, NDUFC2, PNMA8B, CTSB, AQP4, FYN, GAPDH, MAG, NEFL, PSMB6, CALM1, TPPP3, NDUFB5, PSMC1, FMR1, PSMD4, SIAH1, TH, PRDX3, NDUFB6, KLK6, MAPK3, NTRK2, UBC, KIF5A, IAPP, PSMB4, CAPN1, SNAP25, SIRT7, SLC6A4, SLC9C2, AHSP, GABARAPL1, HSPA4, EPB42, APOA1, PSMD3, FGF20, ITGAM, VAPB, GAK, MGST1, PSMB3, CLIC2, EIF4G1, PLA2G6, TYR, NDUFA5, NLRP3, NDUFV3, NDUFB10, MTOR, GRK5, RNF19A, TREM2, CALCA, YWHAE, APH1B, CDK5R2, MAP1LC3A, SNCA, HSP90AA1, PPIA, HSPD1, ACTR3B, BECN1, FBXW7, ABL1, ACTR3C, SNX17, FOXQ1, COMT, INA, DNAJC6, STX1B, TLR4, DGKQ, APOC2, LCK, NDUFA9, BAX, IL6, LAG3, ATG5, NDUFB9, FKBP1A, PSMA4, RPH3A, NDUFA7, ARFGAP3, VAMP2, DCTN6, EEF1A1, MT-ND4L, PSMB7, AMBRA1, CLIC4, NDUFA11, PSMA8, SAMM50, GBA1, KCNJ11, PSMA3, SOD1, PSMC4, HSPB1, UBQLN2, SAA1, HCK, PSMD9, HSPA9, TPPP, SIRT1, YWHAG, MCCC1, GSK3B, GAPDHS, ENSA, FUS, ATXN1, MAOA, GIGYF2, TPPP2, CHM, NDUFS3, C9orf72, ACMSD, CSNK1D, TP53, GSAP, ZNF746, DNAJC5, TOMM20, FOXC1, VAPA, ACTB, MAPT, PSMB2, PSMA7, NR4A2, SLC4A1, NDUFA6, KLC1, NDUFS7, IL1B, KLC2, NDUFS8, VDAC2, RAB7B, FBXO7, DRD2, H3-7, PSMD8, RPS27A, NDUFB7, PINK1, VPS26A, SEPTIN4, RAB5A, HTRA2, TLR1, KIF5B, MT-ND4, TUBB3, COXFA4L2, PSMC3, FGR, RAB29, NDUFS5, STX5, SYT1, STH, PSEN1, SIRT3, ITM2B, MT-ND1, CPLX2, ROMO1, ADRM1, AKT1, INS, PICK1, PSMA2, HSPA1A, ARPP19, TMEM175, CRYAB, SQSTM1, MAPK1, LYN, YWHAH, B2M, TUBB4A, PSMC6, NDUFV2, BCL2L1, SRI, DMTN, CHCHD2, LAMP1, PTEN, RAB7A, ALAS2, SYN1, PHF1, MAP2, SLC1A2, CYCS, MBP, MAP1LC3B, VPS35, CANX, NDUFS6, NDUFC1, RAB8A, RAB3A, TUBA4A, HSPB3, STK39, HSPB2, PITX3, UBB, F12, APP, UBA52, IL5RA, CSNK2A1, SLC11A2, OPTN, PLCB2, CALM2, PSMC2, PANK2, CCDC62, NRGN, PLK2, NDUFS4, RIT2, CLPTM1L, RAB1A, PSMA6, HMGCL, CREB1, PSMB5, EEF1A2, THY1, APOA4, NDUFB8, VDAC1, NDUFA10, CHMP2B, YWHAQ, SERF1A, UBE2L6, NGF, NEFH, SNCAIP, LRRK1, SKP1, SIRT2, SLC6A2, PSMD2, HMOX1, SUMF1, TUBA1B, NDUFB1
